Source: Rummagene, which extracts columns of genes from supplementary tables. Genes are given as human symbols even where the study used another organism, and not in the table's order.

Genes (110): AGO2 AGO3 ANKRD36 ANXA1 ARHGAP21 ARHGDIB ARL4A ATP2B1 B3GNT2 BRWD3 C9orf72 CBL CCDC22 CDK12 CDKN2AIP CEP128 CHD1L CHORDC1 CPVL CRTAP CXCL8 DENND6A DISC1 DOK3 EHD4 ELMO1 EPB41L3 FOXN3 FRMD4B FXYD5 FXYD6 GCNT1 GEM GOLIM4 GSAP GSTM4 HIPK1 IER2 IPMK JUN JUND KBTBD2 KLF11 KLF6 KMT5B LCOR LCP1 LMO2 LNPEP LOC102724594 LPAR3 LRMDA MAPK6 MECP2 MIDEAS MME MSANTD3-TMEFF1 NPIPB5 NXF1 PDE4B PLEKHA7 POLR2J2 POU6F1 PPP1R15A PSTPIP2 PTPDC1 PUS7L QTMAN R3HCC1L RALGAPA1 RAPGEF6 REPS1 RGS2 RIF1 RPS6KB1 SCAF8 SCARA3 SCLT1 SFMBT1 SFMBT2 SH3BP1 SH3TC1 SLA SLC1A3 SLC25A37 SLC45A4 SLC4A2 SLC4A4 SLC6A14 SMCHD1 SNX8 SOCS6 SOWAHC TCF7L2 TCIM TET3 TMEM170A TMEM45A TRPS1 TTC7B UGGT1 VIM WIF1 ZCCHC8 ZFX ZNF121 ZNF184 ZNF236 ZNF799 ZNG1F
Column: 44318_2024_328_MOESM4_ESM.xlsx-DEG_list-Common_elements_in_PSC-iAT2_adult_AT2_fresh

Genes (74): ANKHD1-EIF4EBP3 ANKRD12 ARHGAP28 ARHGAP5 ATRX BORCS7 CDC42BPA COL11A1 COL12A1 CPSF3 CRELD2 CWC27 DAXX DNAJC21 EDA2R EFNA1 EIF5B EMC2 EPHA4 EXPH5 FAT1 FBLN1 FBN2 FSCN1 FUBP3 GTF2I GTF3C6 HACD1 HNRNPDL HOMER2 HPN IGF1 ITGB1BP1 LAMA2 LAMC1 LLPH LMAN1 LPAR1 MAP1LC3A MAP2 MFAP1 MYO10 NEK1 OSBPL9 PCOLCE PHF23 PSMD2 PTPN11 PTPRD PYGO1 RIOK1 RPAP2 SEC24D SERAC1 SETBP1 SLC39A1 SLCO2A1 SLIT2 SMYD2 STOX2 SVEP1 TBC1D19 TEAD1 TERF2 TSPAN9 UPF3A VWA1 WDR3 WNT3 XPR1 ZC3H13 ZCCHC17 ZMAT3 ZNF239
Column: 44318_2024_328_MOESM4_ESM.xlsx-DEG_list-Common_elements_in_PSC-iAT2_adult_AT2_cultured

Genes (115): ABRACL ACOT7 AKAP7 ALPK3 ARHGAP22 ATP5MC2 BMP2 CA8 CDK2 CENPF CENPQ CERS6 CHML CIP2A CXCR4 CYBA DBF4B DCAF15 DGKZ DHX34 DSC2 DSN1 DTWD2 DUS3L EAF1 EEIG2 ERRFI1 FLVCR1 GGA1 GMIP GNA12 GNG10 GPR153 GSDMB GTF2H2 HAL HIC2 HMGB1 INF2 ISG20 JPT1 KIF20B KNTC1 L3MBTL3 LIN7C LZIC MACC1 MAP1S MAP4K2 MCM6 MGMT MOB1A MOB3A MZT1 NDRG1 NEU3 NOM1 NSL1 NT5C2 NUP210 NUSAP1 OPN3 OTULIN PFKFB4 PGM2 PHACTR4 PIGO PITPNC1 PLCL2 PLEKHO1 PRIM1 PSMA7 RAD51D RALGDS REXO1 RGS12 RNASEH2A RNF122 SAXO6 SGO2 SH3BP2 SLC25A40 SLC2A3 SLC44A1 SMNDC1 SPCS3 SRGAP2C TBC1D1 TBC1D31 TDP1 THOC3 TLNRD1 TMEM256 TMEM65 TRIOBP TTF2 TTLL4 TTYH3 TUBB TXN UQCRH UXT VPS36 ZBTB25 ZGRF1 ZNF107 ZNF136 ZNF253 ZNF304 ZNF430 ZNF439 ZNF440 ZNF585B ZNF680 ZNF737
Column: 44318_2024_328_MOESM4_ESM.xlsx-DEG_list-Common_elements_in_fetal-derived_AT2_PSC-iAT2_adult_AT2_fresh

Genes (588): A1BG A2ML1 ABCA1 ABCA12 ABCC2 ABHD12B ACAP1 ACKR4 ACSL5 ACTBL2 ADAM12 ADAM19 ADAMTS1 ADAMTS19 ADAMTS20 ADAMTS3 ADAMTS4 ADAMTS5 ADAMTS6 ADAMTS9 ADD3 ADGRG2 ADGRG5 ADM ADORA1 ADRA2A ADRA2C AFF2 AHNAK2 ALDOB ALG10 ALK ALPK2 ALX1 AMBN AMIGO2 ANGPTL3 ANKRD1 ANKRD18B ANKRD30BL AOAH AOC3 AREG ARHGAP22 ARHGAP28 ARHGAP30 ARHGEF28 ARID3A ARID3B ARMCX5-GPRASP2 ARSI ATF3 AVPR1A B3GALT2 BAAT BACE2 BACH2 BASP1 BCAN BCAT1 BCL2L10 BDNF BEND4 BEST2 BIN2 BIRC7 BLACAT1 BMP5 BTBD19 C10orf105 C1orf167 C2CD4A C2orf72 CA9 CACHD1 CACNA1E CALCR CALHM4 CALHM5 CALHM6 CCN2 CCR1 CCR3 CCR9 CD101 CD160 CD300A CD37 CD48 CD68 CD8B CDH13 CDH23 CDK6 CDKN2A CDSN CEACAM1 CEACAM21 CENPF CERS1 CHI3L2 CHIA CHL1 CHRND CHST6 CHSY1 CHURC1-FNTB CILP2 CKM CLDN20 CLDN6 CNKSR2 CNTF COL11A1 COL12A1 COL18A1 COL27A1 COL2A1 COL4A1 COL4A2 COL9A1 COL9A3 CPA6 CPNE7 CPS1 CPVL CRABP2 CRLF1 CRYBG2 CSGALNACT1 CST1 CTAGE15 CTNND2 CXCL2 CXCL3 CXCL8 CYBB CYP2W1 DACH2 DCAF4L1 DDX3Y DENND5B DGCR6 DGKH DIO2 DISC1 DKK1 DNASE2B DPEP1 DPP4 DPYSL3 DPYSL4 DUSP1 DUSP5 DUSP9 ECM1 EDA2R EDARADD EDDM3B EGR1 EGR2 EGR3 ELMO1 EMCN ENPEP ENTPD3 EPB41L2 EPB41L3 EPHA5 EPPK1 ERAP2 ERVMER34-1 ERVW-1 ESAM ESM1 ETV4 ETV5 EVI2A EYA4 EYS FAM124A FAM162B FAM184A FAM194C FAT1 FBLN1 FBN1 FBN2 FEZF1 FGD5 FGF18 FGF20 FHL1 FILIP1 FKBP10 FMC1-LUC7L2 FN1 FOS FOSB FOSL1 FOXA3 FOXD4L4 FOXP2 FRAS1 FREM1 FREM2 FREM3 FSIP2 FUT9 FXYD5 FYB1 FZD2 FZD9 GABRA2 GAD1 GADL1 GAS6 GATD3 GCOM1 GDPD2 GEM GJC2 GLI3 GLYATL2 GNAT1 GNRHR GOLGA6L4 GOLGA8K GPR146 GPR3 GPR34 GPR83 GPR84 GRAP GREB1L GRHL3 GRM3 GRM8 GSTT2B H4C3 HAS1 HAS2 HBEGF HIC2 HMCN1 HMGA2 HORMAD2 HPN HSD11B2 HTR1D HUS1B IFNA1 IFNE IGDCC3 IGF1 IGF2BP2 IGFBP7 IGFL2 IL23A IL2RG IL3RA IL40 IMPG2 INHA INSYN1 IRS2 ISX ITGA2B ITIH5 ITPR1 JCHAIN JUN KCNH8 KCNJ13 KCNJ14 KCNJ9 KCNK10 KCNN1 KCNN4 KCTD4 KDM5D KLF6 KLHL13 KLHL14 KRT23 KRT6A KRTAP3-1 LAMA1 LAMA2 LAMB1 LAMC1 LAPTM5 LBH LBX2 LCN15 LCP1 LCT LDB3 LDHAL6B LEMD1 LGR5 LIN28B LIN7A LINGO1 LINGO2 LIPF LMO2 LOC101927345 LOC102724560 LRATD1 LRP1 LRP2 LRRC19 LRRC3 LRRC36 LRRC4B LRRC63 LRRC66 LRRC8C LRRN4CL LRTM3 LY6D LY6G6C LY6K MAFF MAN1A1 MAP1LC3C MB21D2 MC1R MDK METTL24 MFAP4 MGAM MGARP MICAL2 MKI67 MLANA MLC1 MME MMP1 MMP13 MMP16 MMP7 MND1 MNX1 MPIG6B MSI1 MSMP MSRB3 MSX1 MUC19 MUSK MXRA8 MYEOV MYLK2 MYRIP NANOG NEGR1 NES NFE2 NFE2L3 NHS NHSL1 NID2 NLGN3 NLGN4Y NLRP9 NODAL NOTCH3 NOTUM NPIPA2 NPIPB15 NPR3 NR4A1 NR4A3 NR5A1 NRCAM NRG3 NRK NRN1 NSG1 NTS NUDT4B NUTM2F NUTM2G OSCAR OTUD3 P2RX2 P3H2 PABPC3 PALD1 PANX2 PAPPA PCDH17 PCOLCE PDE7B PGAM4 PHEX PHOX2A PHOX2B PIK3C2G PKD2L2 PKHD1 PKP2 PLA1A PLA2G2A PLA2G7 PLAAT5 PLAC8L1 PLD1 PLGLB2 PLK2 PLPPR4 PNCK POU2AF2 POU3F2 POU5F1B PPP1R10 PPP1R15A PPP1R18 PRDM1 PREX2 PRF1 PRKDC PRODH PRR15 PRRX1 PRSS56 PTHLH PTN PTPRB PTPRD PTPRQ PTPRR PURG PWP2 RASSF6 RBPMS2 RFLNA RFX6 RGPD1 RGPD2 RHD RNASE10 RND3 RNF133 RNF148 RNF180 RPL36A-HNRNPH2 RPS4Y1 RSPO2 RUNX3 S100A3 S100P SACK1B SALL3 SALL4 SAMD13 SAMD14 SBF2 SCARA3 SCN1B SCN8A SDSL SEMA3C SEMA3D SERPINB5 SERPIND1 SERPINE3 SETBP1 SFMBT2 SGCD SGK1 SH3TC1 SHISAL2B SHROOM4 SIK1 SKIL SLA SLC14A2 SLC16A1 SLC16A6 SLC1A2 SLC1A3 SLC26A4 SLC27A6 SLC28A3 SLC2A1 SLC35G6 SLC38A3 SLC44A5 SLC4A4 SLC4A8 SLC6A11 SLC6A13 SLC6A15 SLC6A2 SLC6A20 SLC7A3 SLC7A5 SLC9A2 SLCO2A1 SLIT3 SMN2 SMTNL2 SNX10 SOCS2 SORBS1 SORCS3 SOX14 SOX15 SOX9 SP5 SP8 SPARC SPATA31G1 SPMAP2L SPRED3 SPSB4 SRPX2 SSTR1 SSTR4 ST8SIA6 STEAP1B STRA8 SULT1A4 SULT1C2 SULT1C4 SUSD3 SUSD5 SVEP1 SYNDIG1L SYT16 TACR2 TACR3 TAS2R10 TBC1D3C TBC1D4 TBX10 TBXAS1 TCIM TDO2 TEK TEX11 TEX15 TH THBS1 THSD1 THSD7B TINAGL1 TM4SF1 TMEFF2 TMEM204 TMEM255A TMEM59L TMSB4Y TMTC1 TPH1 TRAF3IP3 TRAPPC3L TRIM29 TRIM6-TRIM34 TRPC6 TRPS1 TRPV3 TSPEAR TTYH1 TWIST2 UACA UPK2 USP9Y UTY VCAN VENTX VIM VSIG2 VTCN1 WDR91 WIF1 WNK3 WNT6 XPNPEP1 ZBED2 ZFP42 ZFPM2 ZFY ZMIZ1 ZNF732
Column: 44318_2024_328_MOESM5_ESM.xlsx-iPSC-AT2-Unnamed_0; 44318_2024_328_MOESM5_ESM.xlsx-iPSC-AT2-genes

Genes (1510): AARD ABCA6 ABCA8 ABCC3 ABCC6 ABCC9 ABLIM2 ABLIM3 ABTB1 ABTB3 ACE ACHE ACRBP ACSS1 ACTL6B ACTR3C ADA ADA2 ADAMTS15 ADAMTS7 ADAMTS8 ADAMTSL1 ADARB2 ADCY1 ADCY2 ADCY4 ADD2 ADGRA1 ADGRB1 ADGRB2 ADGRD1 ADGRL1 ADH1C ADIRF ADRA2B ADRB2 ADSS1 AGBL4 AGPAT4 AGR3 AGT AHRR AIFM3 AK5 AKR1C1 AKR1C3 ALB ALDH1A1 ALDH1A2 ALDH1A3 ALDH1L1 ALDH1L2 ALDH3A1 ALDH3B1 ALOX15B ALPG ALPP ALS2CL AMER3 AMN AMPH ANGPT1 ANK1 ANKRD18A ANKRD20A1 ANKRD29 ANKRD34A ANKRD34B ANKRD44 ANO5 ANTXR1 AOC1 AP3B2 APBB1 APBB1IP APELA APOBEC3G APOBEC3H APOD APOL4 APOL6 AQP1 AQP2 AQP4 AQP5 AQP6 ARHGAP23 ARHGAP25 ARHGAP4 ARHGDIG ARHGEF10 ARHGEF6 ARK2C ARMCX1 ARMCX4 ARRDC4 ARSL ASAH2 ASB13 ASCL1 ASIC1 ASIC4 ASPHD1 ASRGL1 ASS1 ASTN1 ASXL3 ATF7IP2 ATG9B ATOH8 ATP13A4 ATP13A5 ATP1A2 ATP1A3 ATP1A4 ATP2C2 ATP6V1B1 ATP6V1C2 ATP6V1G2 ATP8A1 ATP8B4 AZGP1 AZU1 B3GAT1 B3GNT3 B4GALNT2 BAALC BAIAP3 BATF2 BATF3 BCAS1 BCHE BCL2 BCL2L15 BEND7 BEX1 BEX2 BEX4 BEX5 BHLHE23 BHLHE41 BHMT BICDL1 BMERB1 BMX BPIFA1 BPIFA2 BPIFB2 BRINP1 BRINP2 BRINP3 BRSK1 BRSK2 BSCL2 C12orf75 C14orf132 C18orf63 C19orf33 C1QL1 C1QTNF4 C1QTNF5 C1QTNF8 C1S C1orf87 C2 C22orf15 C22orf23 C2CD4C C3 C3orf18 C3orf80 C4A C5AR2 C6 C6orf118 C7orf25 CABP1 CABP4 CACNA1A CACNA1B CACNA1D CACNA2D2 CACNA2D4 CADPS CALCB CALCRL CALML3 CAMK1D CAMK2B CAMK2N1 CAMP CAPN13 CAPN3 CAPN6 CAPN9 CAPS CAPSL CARMIL3 CASP1 CASP10 CASP4 CAT CATSPERE CAV1 CAV2 CBFA2T3 CBLN1 CBX7 CBY3 CCDC152 CCDC158 CCDC181 CCDC3 CCDC60 CCDC69 CCDC74A CCDC74B CCDC8 CCDC9B CCK CCL20 CCL28 CCNA1 CCND2 CCNO CCR7 CD19 CD200 CD247 CD248 CD302 CD36 CD38 CD4 CD44 CD6 CD74 CD82 CD83 CD9 CDC25B CDC42EP5 CDH20 CDH26 CDH8 CDHR3 CDK18 CDK5R2 CDON CDRT4 CEACAM6 CELF3 CELF5 CELF6 CENPV CEP15 CES1 CFAP144 CFAP221 CFAP276 CFAP46 CFAP47 CFAP61 CFAP65 CFAP74 CFAP90 CFH CFI CGREF1 CHCHD2 CHD7 CHI3L1 CHRDL1 CHRM5 CHRNA2 CHRNA7 CHRNA9 CHRNB2 CHST11 CHST5 CHST7 CIBAR2 CIDEB CIMIP2B CKB CKMT1A CKMT1B CLDN10 CLDN5 CLEC11A CLEC18C CLEC2B CLEC7A CLGN CLIC5 CLIC6 CLIP2 CLMB CLMN CLMP CLXN CMBL CNFN CNR1 CNTN3 CNTN6 CNTNAP2 COBL COL14A1 COL16A1 COL21A1 COL4A3 COL4A5 COL4A6 COL5A1 COL6A1 COLEC12 COMP COPZ2 CORO2B COTL1 COX6B2 CPAMD8 CPPED1 CPT1A CRACDL CRACR2A CREG1 CRIM1 CRIP2 CRISP2 CRISPLD2 CRMP1 CRTAC1 CRYBB1 CRYGN CSF1 CSF3R CSH1 CSH2 CTNNA2 CTSF CTSH CUZD1 CXCL13 CYBRD1 CYP1B1 CYP24A1 CYP2B6 CYP3A7 CYP4A22 CYP4B1 CYP4V2 CYP4X1 CYP4Z1 CYP7B1 DACT1 DACT3 DAGLA DAND5 DAPK2 DAPL1 DAPP1 DAW1 DCHS1 DCLK2 DCN DCST1 DCX DDIT4 DDX25 DDX43 DENND2C DENND2D DEPTOR DEUP1 DGKB DHX58 DIRAS1 DIRAS2 DIRAS3 DISP2 DLGAP3 DLL1 DLL3 DLL4 DMRTA1 DNAAF3 DNAAF6 DNAH12 DNAH17 DNAH5 DNAJA4 DNAJC12 DNAJC22 DNER DOC2A DOCK10 DOK1 DOK5 DOK7 DPYD DQX1 DRC12 DRD2 DRGX DSCAML1 DTNA DTX1 DUOX1 DUOX2 DUOXA1 DUOXA2 DUSP10 DUSP19 DUSP2 DUSP23 DUSP26 DUSP8 EBF4 EBI3 EDN2 EDN3 EFCAB10 EFCC1 EFHB EFHD1 EGFLAM EID2B EIF4E3 EIF4EBP3 ELAVL4 ELFN2 ELOVL3 EML1 EMP1 EMP2 ENPP2 EPHA10 EPHA8 EPHB2 EPHB6 ERC2 ERICH3 ERICH5 ERN2 ESRRG ETNK2 ETS1 ETV2 EVA1C EVPLL EXOC3L4 F11 F2R F7 F8A1 F8A3 FABP6 FAM110B FAM131C FAM171B FAM178B FAM20C FAM221B FAM228A FAM24B FAM47E FAM50B FAM81A FAM86B1 FANCF FBXL16 FBXL7 FBXO17 FBXO32 FBXO6 FCRLB FER1L5 FEZ1 FFAR2 FGA FGF14 FGG FHAD1 FHIT FITM2 FJX1 FKBP5 FLI1 FLT3LG FLT4 FMN2 FMO5 FNBP1 FNDC10 FNDC11 FOLH1 FOLR1 FOXD2 FOXF1 FOXF2 FOXN4 FRAT1 FRMPD2 FRMPD3 FSTL5 FUT3 FUT6 FXYD1 FXYD2 GABRB3 GABRE GADD45G GAL GALNT12 GALNT16 GALNT17 GALR1 GALR3 GAS2L2 GASK1A GATM GCG GCK GCKR GDF7 GGT5 GGT6 GGTLC1 GHDC GIPR GJA4 GJC1 GJD3 GKN2 GLB1L2 GLB1L3 GLDN GLIPR2 GLOD5 GLUD2 GNA15 GNAL GNAO1 GNAZ GNG11 GNG2 GNG4 GNMT GOLGA7B GOLGA8B GOLGA8H GOLT1A GPAT2 GPC5 GPD1 GPD1L GPM6A GPR142 GPR162 GPR20 GPR27 GPR6 GPR85 GRAMD1C GRAMD2A GRIA1 GRIA2 GRIA3 GRID1 GRIK4 GRIN1 GRM4 GRP GSDMA GSTO2 GUCY1A2 GUCY1B1 H1-2 H2AC16 H2AC6 H2BC11 H2BC26 H3C1 H3C10 H3C3 H3C4 H3C8 H4C14 H4C5 HACD4 HCN4 HDX HEG1 HEPH HES4 HES6 HFM1 HGFAC HHATL HHIPL2 HIC1 HIF3A HIVEP3 HLA-DMA HLA-DPA1 HLA-DRA HMGCS2 HOPX HP HPCAL1 HPGD HRCT1 HS3ST3B1 HS3ST6 HS6ST3 HSD17B2 HSD17B6 HSPA12A HSPA2 HTR1B HTR3A HTRA1 HUNK HYDIN ICAM2 ICAM5 ICOSLG ID1 IFI27L2 IFI35 IFI44 IFIT2 IFIT3 IFITM10 IFITM2 IFT27 IFT57 IGFBP4 IGFBP6 IGFBPL1 IGFN1 IGSF22 IGSF9B IKZF1 IL15RA IL17REL IL18 IL1RN IL22RA1 IL2RB IL33 IL36R IL4R IL6 IL6R IL7 IL9R ILDR2 INHBB INHBE INKA1 INPP4B INSYN2A IP6K3 IPCEF1 IQGAP2 IQSEC2 IRF5 IRS4 ISG15 ISL2 ISM1 ITGA1 ITGA8 ITGAL ITGBL1 ITLN1 JAK3 JAM3 JAZF1 JDP2 JHY KAZN KBTBD11 KCNB2 KCNC1 KCNC3 KCNC4 KCND2 KCNE2 KCNE4 KCNF1 KCNH2 KCNH3 KCNH6 KCNIP3 KCNJ6 KCNJ8 KCNK1 KCNK12 KCNK13 KCNK16 KCNK17 KCNK3 KCNMA1 KCNMB2 KCNQ1 KCNS1 KCNT2 KCTD12 KCTD14 KCTD17 KHDRBS2 KIAA0408 KIF17 KIF19 KIF26A KIF5A KIRREL1 KIRREL2 KLF13 KLF8 KLHDC7B KLHDC8A KLHL29 KLHL30 KLHL32 KLK10 KLK11 KLK12 KLK13 KLK14 KLKB1 KLRC2 KLRG1 KLRG2 KLRK1 KNDC1 KRABD1 KRT13 KRT27 KRT4 KRTAP5-1 KRTAP5-2 KSR2 LAMA4 LAMP3 LAYN LCN10 LCN2 LDHD LEP LFNG LGALS3BP LGI3 LHB LHX2 LIMS2 LIX1L LMCD1 LMO3 LMTK1 LOC100652777 LOC102723475 LOC102724023 LOC102724159 LOC728392 LONRF3 LOXL1 LOXL4 LRFN1 LRFN2 LRG1 LRRC26 LRRC31 LRRC34 LRRC4C LRRC56 LRRC61 LRRC75A LRRN1 LRRN4 LTK LY6E LY75 LYL1 LYPD1 LYRM9 LYSMD2 LZTS3 MAB21L4 MACROD2 MACROH2A2 MAGED4 MAGED4B MAGEE1 MAGEH1 MAGIX MAL MALL MALRD1 MAMLD1 MAN1C1 MANEAL MAP3K15 MAP3K5 MAP3K7CL MAP4K1 MAP6 MAP7D2 MAPK8IP2 MAPRE3 MAPT MAST1 MAT1A MATN2 MB MC4R MCAM MCF2L2 MCIDAS MDGA1 MEI1 MEIOB MESP1 MEX3B MFSD6L MGAT3 MGAT4A MGLL MICALL1 MKRN2OS MKX MMEL1 MMP17 MMP28 MN1 MNS1 MORN3 MORN5 MPL MPP2 MPPED1 MPV17L MS4A15 MS4A8 MSRA MSX2 MT1E MT1F MT1X MT2A MTCL3 MTLN MTNR1A MTSS1 MTURN MUC15 MUC20 MUC3A MUCL1 MYADM MYCBPAP MYCL MYH14 MYO16 MYO3A MYOM2 MYT1 N4BP3 NAAA NALF2 NAV1 NCS1 NDN NDST4 NDUFC2-KCTD14 NEFL NEK6 NELL1 NEO1 NEUROD1 NEUROD2 NEUROG3 NFASC NFATC1 NFATC2 NFIA NFIC NFIX NGF NGFR NHLRC1 NHLRC4 NIPAL2 NKAIN1 NKAIN2 NKAPL NKX2-2 NKX3-1 NLGN4X NLRP2 NMNAT3 NMU NNAT NOL4 NOS2 NOSTRIN NOVA1 NOVA2 NPAS3 NPDC1 NPFFR1 NPHS1 NPIPA3 NPM2 NPTXR NPW NPY1R NR0B1 NR0B2 NRG4 NRTN NRXN1 NTN3 NTNG1 NTNG2 NUDT10 NUDT11 NUPR1 NUPR2 NXF2B NYAP1 OAF OAS1 OASL ODAD2 OLFM2 OR10AD1 OR13A1 OR51E1 OSBP2 OTUD1 OTUD7A OTX1 OVCH2 P2RX6 P2RX7 P3H3 PABPN1L PAG1 PAIP2B PAK3 PALLD PALM PALM2AKAP2 PAPLN PARD3B PARP10 PARP11 PAX4 PCDH11X PCDH11Y PCSK1N PCSK5 PCSK6 PDE11A PDE4A PDE6B PDE9A PDGFB PDK4 PDPN PEBP4 PEG3 PGAP4 PGBD5 PGBDF PGC PGCKA1 PGGHG PGM5 PHACTR3 PHF21B PHGR1 PHKG1 PHYHIP PI3 PID1 PIGR PIK3IP1 PINLYP PIPOX PITX1 PKD2L1 PKIG PLA2G10 PLA2G1B PLA2G4D PLA2G4E PLA2G4F PLA2R1 PLAAT1 PLAAT4 PLAT PLB1 PLCB2 PLCG2 PLCH2 PLCL1 PLD5 PLD6 PLEKHA4 PLEKHA6 PLEKHG4B PLIN5 PLLP PLPPR3 PLPPR5 PLXDC1 PLXDC2 PLXNB3 PMFBP1 PMP22 PNLIPRP3 PNMA2 PNMA3 PNMA6A PNMA8A PNMA8B PNPLA7 PNPO PODN PODXL2 POLN POMC POU2F3 PPARG PPIL6 PPM1E PPP1R1A PPP1R3C PPP2R2B PPP4R4 PRAM1 PRDM8 PREX1 PRG2 PRKG1 PRKG2 PRMT8 PRR16 PRR18 PRR4 PRRT1 PRRT2 PRSS12 PRUNE2 PRXL2B PRXL2C PSD PSMB8 PSMB9 PTAFR PTGER4 PTGES PTGFR PTP4A3 PTPN20 PTPRCAP PTPRG PTPRS PTPRU PTX3 PYCARD RAB37 RAB39B RAB9B RAC2 RAI2 RAPGEF3 RARRES2 RASA3 RASAL1 RASD2 RASGEF1A RASGRF1 RASGRF2 RASL10B RASSF5 RCAN2 RCSD1 RDH10 REC8 REEP1 REN RERG RET RGN RGS10 RGS11 RGS17 RGS3 RGS9 RHEBL1 RHPN1 RIC3 RIIAD1 RILP RIMBP2 RIMBP3 RIMS2 RIN2 RIN3 RIPK3 RIPOR3 RNASE1 RNASE6 RNF125 RNF130 RNF152 RNF222 RNF224 ROBO3 ROPN1L ROR2 RORC ROS1 RPGRIP1 RPS6KA2 RPS6KA6 RPS6KL1 RRAGB RSAD2 RTL1 RTN1 RTN4RL1 RUNDC3A RUNX2 RXFP4 RYR1 S100A14 S100A4 SACK1A SARDH SARM1 SATB2 SCAMP5 SCG3 SCGB3A1 SCGB3A2 SCGN SCHIP1 SCML4 SCN3B SCN4A SCN5A SCN9A SCRT1 SDR42E1 SEC11C SEC14L1 SEC14L2 SEC14L4 SEC14L6 SECTM1 SELENOP SEMA4F SEMA5B SEMA6C SEMA6D SERPINF1 SERPING1 SERPINI2 SERTM1 SEZ6L2 SFRP1 SFRP5 SFTPA1 SFTPA2 SFTPB SFTPC SGSM1 SH2D3C SH3GL2 SH3RF2 SHC2 SHE SHISA8 SIMC1 SIX2 SKAP1 SLAMF8 SLC13A3 SLC15A2 SLC15A3 SLC16A2 SLC17A9 SLC18A1 SLC19A3 SLC1A7 SLC22A3 SLC24A3 SLC25A43 SLC26A5 SLC2A10 SLC2A9 SLC30A3 SLC34A2 SLC34A3 SLC35E4 SLC35F3 SLC37A2 SLC38A4 SLC39A4 SLC41A2 SLC43A1 SLC44A4 SLC45A3 SLC46A3 SLC47A1 SLC4A11 SLC4A3 SLC51B SLC52A3 SLC5A8 SLC6A1 SLC6A17 SLC6A3 SLC7A10 SLC7A14 SLC7A4 SLCO3A1 SLCO4A1 SLFN11 SLFN12 SLFN13 SLITRK1 SLITRK6 SLPI SMAD9 SMARCD3 SMCO4 SMIM24 SMOX SMPD3 SNAI2 SNAP25 SNAP91 SNCG SNTN SNX31 SOBP SOX1 SP140L SPAG1 SPAG17 SPAG8 SPATA4 SPATS1 SPDEF SPEG SPESP1 SPHKAP SPIB SPINK5 SPMIP5 SPNS2 SPNS3 SPOCD1 SPOCK3 SPTBN4 SPTLC3 SPTSSB SRGAP3 SRGN SRPK3 SSPN SSTR5 ST18 ST3GAL1 ST3GAL4 ST6GALNAC5 ST8SIA1 ST8SIA2 ST8SIA4 STAB1 STAC STAC2 STAT5A STING1 STMN3 STOML3 STPG3 STS STUM STX11 STXBP6 SUGCT SULF1 SULT1A1 SULT1A2 SULT1A3 SULT2B1 SUSD2 SV2B SVOP SYBU SYN1 SYN3 SYNE3 SYNGR1 SYNPO SYPL2 SYT11 SYT13 SYT4 SYT5 SYT8 SYTL5 TAC1 TAC3 TAF7L TAFA5 TAP1 TAP2 TAPBPL TBC1D9 TBX1 TBX22 TCEA3 TCEAL2 TCEAL5 TCEAL7 TCERG1L TCF4 TCP11 TCTA TDRD10 TDRD5 TDRD9 TEKT5 TERT TESMIN TGFA TGFB3 TGFBI TGM2 THBS2 THBS4 THNSL2 TIAM1 TIMP2 TIMP4 TINCR TIPE3 TMC5 TMCC2 TMEM100 TMEM121 TMEM132B TMEM139 TMEM151A TMEM156 TMEM169 TMEM176A TMEM176B TMEM178A TMEM179 TMEM196 TMEM200B TMEM213 TMEM232 TMEM238 TMEM35A TMEM37 TMEM61 TMEM63C TMEM86A TMEM92 TMOD2 TMPRSS6 TMSB15A TMSB15B TMT1A TNFAIP2 TNFRSF14 TNFRSF6B TNFSF12 TNFSF12-TNFSF13 TNFSF13 TNFSF15 TNR TNS2 TNS4 TOX TPPP TPSG1 TRABD2B TRIM31 TRIM47 TRIM54 TRIM55 TRIM61 TRIM7 TRIM9 TRMT9B TRO TRPM5 TRPM6 TRPV2 TRPV6 TSPAN1 TSPAN2 TSPAN33 TSPO TSPOAP1 TTC22 TTC29 TTLL10 TTLL6 TTLL9 TTYH2 TUB TUBA1A TUBA4B TUBB2A TUBB4A TXNIP UBA7 UBD UBE2L6 UBE2QL1 UBXN10 UCP1 UNC13A UNC5A UNC79 UNC80 UPK3B USP51 UST VAX2 VEPH1 VILL VIPR1 VIPR2 VMO1 VNN2 VSTM2L VSTM4 VWA5B2 WBP2NL WDR49 WDR86 WFDC1 WFDC2 WIPF3 WNT3A WNT4 WNT5B WNT7A WNT7B WNT9A WSCD1 XAGE2 XDH XKR5 XKR6 XKR7 ZBTB20 ZBTB7C ZC4H2 ZCCHC18 ZDHHC11B ZDHHC15 ZFHX4 ZFYVE28 ZMAT1 ZMAT4 ZMYND10 ZMYND12 ZNF135 ZNF157 ZNF19 ZNF248 ZNF257 ZNF334 ZNF37A ZNF454 ZNF467 ZNF492 ZNF501 ZNF521 ZNF540 ZNF558 ZNF560 ZNF572 ZNF578 ZNF619 ZNF662 ZNF667 ZNF835 ZNF843 ZNF883 ZP3 ZSCAN1 ZSCAN18
Column: 44318_2024_328_MOESM5_ESM.xlsx-fdAT2_organoids-Unnamed_0; 44318_2024_328_MOESM5_ESM.xlsx-fdAT2_organoids-genes

Genes (15): BAP1 CUL2 ITCH OTUD6B PHF10 PIAS1 RABGEF1 SOCS3 TRIM33 UBA2 UBAP1 UBE2I UBE2N USP8 VPS28
Column: 44318_2024_328_MOESM6_ESM.xlsx-Summary-Gene

Genes (1066): ABRAXAS1 ABRAXAS2 ABTB1 ABTB2 ABTB3 ADRM1 AIRE AKTIP ALG13 AMFR ANAPC1 ANAPC10 ANAPC11 ANAPC13 ANAPC16 ANAPC2 ANAPC4 ANAPC5 ANAPC7 ANKFY1 ANKIB1 ANKRD13A ANKRD13B AP1G2 AREL1 ARIH1 ARIH2 ARK2C ARMC5 ASB1 ASB10 ASB11 ASB12 ASB13 ASB14 ASB15 ASB16 ASB17 ASB18 ASB2 ASB3 ASB4 ASB5 ASB6 ASB7 ASB8 ASB9 ATRX ATXN3 ATXN3L AUP1 BABAM2 BACH1 BACH2 BAHD1 BAP1 BARD1 BAZ1A BAZ1B BAZ2B BCL6 BCL6B BFAR BIN1 BIRC2 BIRC3 BIRC6 BIRC7 BLTP3A BMI1 BRAP BRCA1 BRCC3 BRPF1 BRPF3 BTBD1 BTBD10 BTBD16 BTBD17 BTBD18 BTBD2 BTBD3 BTBD6 BTBD7 BTBD8 BTBD9 BTRC CACUL1 CALCOCO2 CAND1 CAND2 CBL CBLB CBLC CBLL1 CBLL2 CCIN CCL18 CCL20 CCNB1IP1 CCNF CDC16 CDC20 CDC23 CDC26 CDC27 CDC34 CDCA3 CGRRF1 CHD4 CHD5 CHFR CISH CNOT4 COP1 COPS5 COPS6 CPSF1 CRBN CRY1 CUL1 CUL2 CUL3 CUL4A CUL4B CUL5 CUL7 CUL9 CXXC1 CYLD DCAF1 DCAF10 DCAF11 DCAF12 DCAF13 DCAF15 DCAF16 DCAF17 DCAF4 DCAF5 DCAF6 DCAF7 DCAF8 DCST1 DCUN1D1 DCUN1D2 DCUN1D3 DCUN1D4 DCUN1D5 DDB1 DDB2 DDI1 DEF8 DPF1 DPF2 DPF3 DTL DTX1 DTX2 DTX3 DTX3L DTX4 DZIP3 E4F1 ECT2L EEA1 EIF3F EIF3H ELOA ELOB ELOC ENC1 EPS15 ERCC8 FAF1 FAF2 FAN1 FANCL FBH1 FBXL12 FBXL13 FBXL14 FBXL15 FBXL16 FBXL17 FBXL18 FBXL19 FBXL2 FBXL20 FBXL22 FBXL3 FBXL4 FBXL5 FBXL6 FBXL7 FBXL8 FBXO10 FBXO11 FBXO15 FBXO16 FBXO17 FBXO2 FBXO21 FBXO22 FBXO24 FBXO25 FBXO27 FBXO28 FBXO3 FBXO30 FBXO31 FBXO32 FBXO33 FBXO34 FBXO36 FBXO38 FBXO39 FBXO4 FBXO40 FBXO41 FBXO42 FBXO43 FBXO44 FBXO45 FBXO46 FBXO47 FBXO48 FBXO5 FBXO6 FBXO7 FBXO8 FBXO9 FBXW10 FBXW11 FBXW12 FBXW2 FBXW4 FBXW5 FBXW7 FBXW8 FBXW9 FEM1A FEM1B FEM1C FSD1L FZR1 G2E3 GAN GGA1 GGA2 GGA3 GMCL1 GPR75-ASB3 GTF2H2 GZF1 HACE1 HDAC6 HECTD1 HECTD2 HECTD3 HECTD4 HECW1 HECW2 HERC1 HERC2 HERC3 HERC4 HERC5 HERC6 HGS HIC1 HIC2 HLTF HR HRC HUWE1 IBTK IKBKG ILRUN INTS12 IRF2BP1 IRF2BPL ISL1 ITCH IVNS1ABP JADE1 JADE2 JADE3 JOSD1 JOSD2 KAT6A KBTBD11 KBTBD12 KBTBD13 KBTBD2 KBTBD3 KBTBD4 KBTBD6 KBTBD7 KBTBD8 KCNA1 KCNA10 KCNA2 KCNA3 KCNA4 KCNA5 KCNA6 KCNA7 KCNB1 KCNB2 KCNC1 KCNC2 KCNC3 KCNC4 KCND1 KCND2 KCND3 KCNF1 KCNG1 KCNG2 KCNG3 KCNG4 KCNRG KCNS1 KCNS2 KCNS3 KCNV1 KCNV2 KCTD1 KCTD10 KCTD11 KCTD12 KCTD13 KCTD14 KCTD15 KCTD16 KCTD17 KCTD18 KCTD19 KCTD2 KCTD20 KCTD21 KCTD3 KCTD4 KCTD5 KCTD6 KCTD7 KCTD8 KCTD9 KDM1B KDM2A KDM2B KDM5B KDM5C KDM5D KDM7A KEAP1 KLHL1 KLHL10 KLHL11 KLHL12 KLHL13 KLHL14 KLHL15 KLHL17 KLHL18 KLHL2 KLHL20 KLHL21 KLHL22 KLHL23 KLHL24 KLHL25 KLHL26 KLHL27 KLHL28 KLHL29 KLHL3 KLHL30 KLHL31 KLHL32 KLHL33 KLHL34 KLHL35 KLHL36 KLHL38 KLHL4 KLHL40 KLHL41 KLHL42 KLHL5 KLHL6 KLHL7 KLHL8 KLHL9 KMT2B KMT2C KMT2D KRTAP5-9 LGALS3BP LGR6 LMO7 LMTK3 LNX1 LNX2 LONRF1 LONRF2 LONRF3 LPXN LRR1 LRRC41 LRSAM1 LTN1 LZTR1 MAEA MAP3K1 MDM2 MDM4 MED8 MEFV MEX3A MEX3B MEX3C MEX3D MGRN1 MIB1 MIB2 MID1 MID2 MKRN1 MKRN2 MKRN3 MLLT10 MLLT6 MNAT1 MPND MSL2 MTF2 MTMR8 MUL1 MYCBP2 MYLIP MYNN MYSM1 NACC1 NACC2 NBR1 NCCRP1 NEDD4 NEDD4L NEMF NEURL1 NEURL1B NEURL2 NEURL3 NFX1 NFXL1 NHLRC1 NLRC5 NOAZFP NOSIP NPLOC4 NSD1 NSD2 NSD3 NSFL1C NSMCE1 NSMCE2 OBI1 OIT3 OPTN OSTM1 OTUB1 OTUB2 OTUD1 OTUD3 OTUD4 OTUD5 OTUD6A OTUD6B OTUD7A OTUD7B PAAF1 PAN2 PARP11 PATZ1 PCGF1 PCGF2 PCGF3 PCGF5 PCGF6 PDC PDZRN3 PDZRN4 PEDS1 PEDS1-UBE2V1 PELI1 PELI2 PELI3 PEX10 PEX12 PEX2 PHF1 PHF10 PHF11 PHF12 PHF13 PHF14 PHF19 PHF2 PHF20 PHF20L1 PHF21A PHF21B PHF23 PHF3 PHF5A PHF6 PHF7 PHF8 PHRF1 PIAS1 PIAS2 PIAS3 PIAS4 PJA1 PJA2 PML POLH POLI POLK PPIL2 PRICKLE1 PRICKLE2 PRICKLE3 PRICKLE4 PRKN PRPF19 PRPF8 PSMA1 PSMA2 PSMA3 PSMA4 PSMA5 PSMA6 PSMA7 PSMA8 PSMB1 PSMB10 PSMB11 PSMB2 PSMB3 PSMB4 PSMB5 PSMB6 PSMB7 PSMB8 PSMB9 PSMC1 PSMC2 PSMC3 PSMC3IP PSMC4 PSMC5 PSMC6 PSMD1 PSMD10 PSMD11 PSMD12 PSMD13 PSMD14 PSMD2 PSMD3 PSMD4 PSMD5 PSMD6 PSMD7 PSMD8 PSMD9 PSME1 PSME2 PSME3 PSME4 PSMF1 PSMG1 PSMG2 PSMG3 PSMG4 RAB40A RAB40AL RAB40B RAB40C RABGEF1 RAD18 RAD23A RAD23B RAG1 RAPSN RBBP6 RBCK1 RBX1 RC3H1 RC3H2 RCBTB1 RCBTB2 RCHY1 REV1 RFFL RFPL1 RFPL2 RFPL3 RFPL4A RFPL4B RFWD3 RHBDD1 RHOBTB1 RHOBTB2 RHOBTB3 RING1 RLIM RMND5A RMND5B RNF10 RNF103 RNF11 RNF111 RNF112 RNF113A RNF113B RNF114 RNF115 RNF121 RNF122 RNF123 RNF125 RNF126 RNF128 RNF13 RNF130 RNF133 RNF135 RNF138 RNF139 RNF14 RNF141 RNF144A RNF144B RNF145 RNF146 RNF148 RNF149 RNF150 RNF151 RNF152 RNF157 RNF166 RNF167 RNF168 RNF169 RNF17 RNF170 RNF175 RNF180 RNF181 RNF182 RNF183 RNF185 RNF186 RNF187 RNF19A RNF19B RNF2 RNF20 RNF207 RNF208 RNF212 RNF212B RNF213 RNF214 RNF215 RNF216 RNF217 RNF220 RNF222 RNF223 RNF224 RNF24 RNF25 RNF26 RNF31 RNF32 RNF34 RNF38 RNF39 RNF4 RNF40 RNF41 RNF43 RNF44 RNF5 RNF6 RNF7 RNF8 RNFT1 RNFT2 RSF1 RSPRY1 RTEL1 RUBCNL RUFY1 SARS2 SCAF11 SCEL SENP2 SF3B3 SH3KBP1 SH3RF1 SH3RF2 SHKBP1 SHPRH SIAH1 SIAH2 SIRT1 SKP1 SKP2 SLX4 SMURF1 SMURF2 SOCS1 SOCS2 SOCS3 SOCS4 SOCS5 SOCS6 SOCS7 SPOP SPOPL SPRTN SPSB1 SPSB2 SPSB3 SPSB4 SQSTM1 STAM STAM2 STAMBP STAMBPL1 STUB1 SYTL3 SYTL4 SYVN1 TAB2 TAB3 TAX1BP1 TCAF1 TCAF2 TMEM129 TNFAIP1 TNFAIP3 TNFRSF25 TNIP1 TNIP2 TNIP3 TOM1 TOM1L1 TOPORS TRAF2 TRAF3 TRAF4 TRAF5 TRAF6 TRAF7 TRAIP TRIL TRIM10 TRIM11 TRIM13 TRIM14 TRIM15 TRIM17 TRIM2 TRIM21 TRIM22 TRIM23 TRIM24 TRIM25 TRIM26 TRIM27 TRIM28 TRIM29 TRIM3 TRIM31 TRIM32 TRIM33 TRIM34 TRIM35 TRIM36 TRIM37 TRIM38 TRIM39 TRIM4 TRIM40 TRIM41 TRIM42 TRIM43 TRIM45 TRIM46 TRIM47 TRIM48 TRIM49 TRIM49B TRIM49C TRIM5 TRIM50 TRIM51 TRIM52 TRIM54 TRIM55 TRIM56 TRIM58 TRIM59 TRIM6 TRIM6-TRIM34 TRIM60 TRIM61 TRIM62 TRIM63 TRIM64 TRIM64B TRIM64C TRIM65 TRIM67 TRIM68 TRIM69 TRIM7 TRIM71 TRIM72 TRIM73 TRIM74 TRIM77 TRIM8 TRIM9 TRIML1 TRIML2 TRIP12 TRPC4AP TSG101 TTC3 TULP4 UBA1 UBA2 UBA3 UBA5 UBA6 UBA7 UBAC1 UBAP1 UBE2A UBE2B UBE2C UBE2D1 UBE2D2 UBE2D3 UBE2D4 UBE2E1 UBE2E2 UBE2E3 UBE2F UBE2G1 UBE2G2 UBE2H UBE2I UBE2J1 UBE2J2 UBE2K UBE2L3 UBE2L6 UBE2M UBE2N UBE2NL UBE2O UBE2Q1 UBE2Q2 UBE2QL1 UBE2R2 UBE2S UBE2T UBE2U UBE2V1 UBE2V2 UBE2W UBE2Z UBE3A UBE3B UBE3C UBE3D UBE4A UBE4B UBFD1 UBL3 UBL4A UBL5 UBOX5 UBQLN1 UBQLN2 UBR1 UBR2 UBR3 UBR4 UBR5 UBR7 UBTD1 UBTD2 UBXN11 UBXN2A UBXN2B UBXN7 UCHL1 UCHL3 UCHL5 UCK2 UEVLD UFD1 UHRF1 UHRF2 UIMC1 UNK UNKL USP1 USP10 USP11 USP12 USP13 USP14 USP15 USP16 USP17L2 USP17L5 USP18 USP19 USP2 USP20 USP21 USP22 USP24 USP25 USP26 USP27X USP28 USP29 USP3 USP30 USP31 USP32 USP33 USP34 USP35 USP36 USP37 USP38 USP39 USP4 USP40 USP42 USP43 USP44 USP45 USP46 USP47 USP48 USP49 USP5 USP50 USP51 USP53 USP54 USP6 USP7 USP8 USP9X USP9Y USPL1 VCP VCPIP1 VHL VPS11 VPS18 VPS28 VPS36 VPS41 VPS8 WDR24 WDR59 WDSUB1 WDTC1 WRNIP1 WSB1 WSB2 WWP1 WWP2 XIAP YOD1 ZBTB1 ZBTB10 ZBTB11 ZBTB12 ZBTB16 ZBTB17 ZBTB18 ZBTB2 ZBTB20 ZBTB21 ZBTB22 ZBTB24 ZBTB25 ZBTB26 ZBTB3 ZBTB32 ZBTB33 ZBTB34 ZBTB35 ZBTB37 ZBTB38 ZBTB39 ZBTB4 ZBTB40 ZBTB41 ZBTB42 ZBTB43 ZBTB44 ZBTB45 ZBTB46 ZBTB47 ZBTB48 ZBTB49 ZBTB5 ZBTB6 ZBTB7A ZBTB7B ZBTB7C ZBTB8A ZBTB8B ZBTB9 ZC3HC1 ZFAND3 ZFAND4 ZFAND5 ZFAND6 ZFP91 ZFPL1 ZFTRAF1 ZFYVE19 ZMIZ1 ZMIZ2 ZMYND11 ZNF185 ZNF280B ZNF547 ZNF592 ZNF598 ZNRF1 ZNRF2 ZNRF3 ZNRF4 ZRANB1 ZSWIM2
Column: 44318_2024_328_MOESM6_ESM.xlsx-Lib_vs_cell_surface_SFTPC_enric-id; 44318_2024_328_MOESM6_ESM.xlsx-Lib_vs_cell_surface_SFTPC_sort2-id; 44318_2024_328_MOESM6_ESM.xlsx-Lib_vs_GFP-SFTPC_enriched_gene-id; 44318_2024_328_MOESM6_ESM.xlsx-Lib_vs_GFP-SFTPC_sort2-id

Paper: PMC11790967 (part 2 of 2)
